Gene lists read by software from the paper's tables and supplementary files (Rummagene). Names were converted to human gene symbols, whatever the organism studied; row order is not kept.

Genes (12): BLK, CTLA4, HLA-C, IL10, IL12B, IL23R, IL2RA, PRDM1, PTPN2, PTPN22, TNFAIP3, TNIP1
Column: v1.xml-Table_1-Genes_of_Interesta

Paper: PMC3491807
